Paper: PMC8450405
Source: Rummagene, which extracts columns of genes from supplementary tables. Genes are given as human symbols even where the study used another organism, and not in the table's order.

Column: Table_1.XLSX-Table_S1-Unnamed_2
Caption: Expression data of GAG-related genes (**Supplementary Table 1**)  Click here for additional data file
Genes (65): NDST4 SPPL3 GOLPH3 HS2ST1 KDM2B FAM20B HAS2 CHST1 CHST15 DSE B3GAT3 SLC35A2 PXYLP1 CHST5 XYLT2 HS6ST2 HS3ST3B1 CHPF2 CHST3 CANT1 SLC35B2 UST HS6ST1 B4GALT4 HS3ST1 CHST6 B3GNT7 CHST13 NDST2 DSEL SLC35B4 GLCE NDST3 BPNT2 CHSY1 HS3ST6 CSGALNACT1 CHST12 HAS1 HS3ST5 EXTL1 HS3ST3A1 ZNF263 PAPSS2 EXT1 SLC35B3 XYLT1 CHSY3 NDST1 CHPF CHST7 SULF2 CSGALNACT2 CHST11 CHST14 EXTL3 HS3ST2 SULF1 EXT2 EXTL2 CHST2 B3GALT6 B4GALT7 HAS3 HS6ST3

Column: Table_1.XLSX-Table_S2-Unnamed_2
Caption: Expression data of GAG-related genes (**Supplementary Table 1**)  Click here for additional data file
Genes (66): EXTL1 CSGALNACT2 B3GALT6 DSE CHST13 CHST3 HS3ST6 XYLT2 SLC35B2 SPPL3 CHST1 SULF1 NDST2 HS3ST2 PAPSS1 B3GNT7 EXT1 CHSY1 CHST7 HAS1 CHST11 HAS2 CHPF2 CHST2 DSEL HS3ST1 EXTL2 HS2ST1 UST CANT1 B4GALT7 CHST15 EXT2 HS3ST3A1 ZNF263 CHST6 GLCE B3GAT3 BPNT2 HAS3 CSGALNACT1 CHST12 NDST1 HS6ST1 GOLPH3 XYLT1 SLC35B4 KDM2B SLC35A2 PXYLP1 CHST14 EXTL3 NDST4 HS3ST3B1 HS6ST3 CHSY3 CHPF PAPSS2 SLC35B3 HS3ST5 FAM20B CHST5 SULF2 NDST3 B4GALT4 HS6ST2

Column: Table_1.XLSX-Table_S3-Unnamed_1
Caption: Expression data of GAG-related genes (**Supplementary Table 1**)  Click here for additional data file
Genes (29): CD74 GPC6 BCAN HSPG2 THBD GPC2 DCN GPC1 SRGN CSPG5 VCAN LUM SMC3 CD44 BGN AGRN NCAN GPC4 SDC3 GPC5 SDC2 CSPG4 ACAN SDC4 GPC3 COL9A2 ESM1 FMOD SDC1

Column: Table_1.XLSX-Table_S4-Unnamed_2
Caption: Expression data of GAG-related genes (**Supplementary Table 1**)  Click here for additional data file
Genes (95): HS3ST3A1 UST BCAN CHST11 NDST3 GPC1 CHST14 HS6ST3 CSPG5 EXTL3 CD44 CHST6 CHSY1 CHSY3 PAPSS1 HSPG2 SDC1 HS3ST5 CHST7 THBD SULF1 CHST2 SPPL3 B3GNT7 HS3ST1 HS6ST1 NCAN SLC35A2 NDST2 GPC5 GPC6 EXT2 SULF2 COL9A2 CHST1 CANT1 BGN LUM HAS1 B3GALT6 XYLT1 SLC35B4 CHPF B4GALT7 CHST5 AGRN GLCE CHST12 GOLPH3 CHST13 VCAN HAS3 FMOD SDC3 EXTL2 B4GALT4 CHST15 PXYLP1 FAM20B GPC4 ACAN DSE KDM2B GPC2 DSEL EXTL1 HAS2 PAPSS2 SLC35B3 DCN SLC35B2 SMC3 EXT1 NDST1 GPC3 BPNT2 CHPF2 HS2ST1 B3GAT3 ESM1 CHST3 HS6ST2 HS3ST2 SDC4 CSPG4 CSGALNACT2 CD74 XYLT2 NDST4 HS3ST3B1 ZNF263 SRGN SDC2 HS3ST6 CSGALNACT1

Column: Table_1.XLSX-Table_S5-Unnamed_1
Caption: Expression data of GAG-related genes (**Supplementary Table 1**)  Click here for additional data file
Genes (10): BCAN NCAN GPC1 GPC2 CD44 CD74 SDC3 VCAN GPC5 CSPG5

Column: Table_1.XLSX-Table_S5-Unnamed_2
Caption: Expression data of GAG-related genes (**Supplementary Table 1**)  Click here for additional data file
Genes (9): CD74 BGN ESM1 SDC1 VCAN LUM CD44 SDC4 DCN

Column: Table_1.XLSX-Table_S5-Unnamed_3
Caption: Expression data of GAG-related genes (**Supplementary Table 1**)  Click here for additional data file
Genes (13): HSPG2 GPC3 CD44 CSPG4 THBD SDC1 VCAN DCN BGN ESM1 LUM CD74 ACAN

Column: Table_1.XLSX-Table_S5-Unnamed_4
Caption: Expression data of GAG-related genes (**Supplementary Table 1**)  Click here for additional data file
Genes (13): DCN SMC3 CD44 COL9A2 CSPG5 FMOD GPC2 CD74 BGN GPC1 LUM CSPG4 HSPG2

Column: Table_1.XLSX-Table_S5-Unnamed_5
Caption: Expression data of GAG-related genes (**Supplementary Table 1**)  Click here for additional data file
Genes (15): VCAN BGN AGRN GPC3 ACAN CD74 SDC4 SDC2 SDC1 GPC1 DCN FMOD ESM1 SDC3 LUM

Column: Table_1.XLSX-Table_S5-Unnamed_6
Caption: Expression data of GAG-related genes (**Supplementary Table 1**)  Click here for additional data file
Genes (12): SDC4 SDC2 ESM1 GPC3 THBD DCN LUM FMOD CD74 CD44 BGN SDC1
